Paper: PMC10803770
Source: Rummagene, which extracts columns of genes from supplementary tables. Genes are given as human symbols even where the study used another organism, and not in the table's order.

Column: 41467_2024_44948_MOESM5_ESM.xlsx-Supplemental_Table_1_HEK293T-GeneSymbol
Genes (119): AGK ARSK ATF6 ATF6B ATP1B3 ATP6AP1 ATP6AP2 AUP1 B4GAT1 CDC50A CERCAM CHID1 CHP1 CHPF CHPF2 CHST14 CHST7 CLN5 CNNM3 CNPY3 COQ8A CRTAP DDOST DIPK1B DIPK2A DNAJC16 EMC1 EXT2 FAR1 FKBP10 FUCA2 GANAB GBA1 GLA GLB1 GLB1L2 GLMP GNS GPC4 GPX8 GUSB HACL2 HLA-A HLA-C HLA-DPA1 HLA-E HLA-F HYAL2 ITGAV JMJD8 LOX LPCAT1 LRIG2 LRIG3 MAGT1 MBTPS1 MFGE8 MLEC MRPL37 NAGA NCSTN NDUFA13 NDUFA9 NHLRC3 NICOL1 NOMO2 NUP210 NUP93 NXPH4 OGFOD3 OS9 P3H4 PACC1 PCSK6 PIGB PIGK PLA2G12A POFUT1 POFUT2 POGLUT1 POGLUT2 PPT1 PRADC1 PSMC2 PTK7 RPN2 SEC11A SELENON SFXN4 SGCB SGSH SIGMAR1 SLC16A1 SLC1A3 SLC25A11 SLC27A4 SLC39A14 SPCS3 SSR4 ST6GALNAC4 STT3A STT3B SUCLA2 SUSD1 TCTN3 TFRC TMEM106C TMEM165 TMEM177 TMEM33 TMX3 TOR1AIP2 TSPAN6 UBE2J1 UGGT2 UGT3A2 UGT8 UQCRC2 XPO1

Column: 41467_2024_44948_MOESM7_ESM.xlsx-Supplemental_Table3_shared_hits-Genesymbol
Genes (235): ABCD3 ACVR1C ADCK1 ADIPOQ ADPRH AFG3L2 AGK AGPAT2 AGPAT3 AHSA1 ANGPT1 AOC3 APMAP ARF3 ARF4 ARFRP1 ARSA ARSK ATAD1 ATF6 ATF6B ATP1B3 ATP2A2 ATP5MK ATP6AP1 ATP6AP2 ATRAID AUP1 B4GAT1 BSG C1GALT1C1 CANX CCDC167 CCPG1 CDC50A CERCAM CHID1 CHP1 CHPF CHPF2 CHST14 CHST7 CLN5 CLPTM1 CLPTM1L CLPX CNNM3 CNPY3 COLGALT1 COMT COQ3 COQ5 COQ6 COQ8A COX5B CPN2 CREB3 CRTAP DAD1 DDOST DGAT1 DHRS7 DIPK1B DIPK2A DNAJA1 DNAJC16 DPM1 EDEM1 EDEM3 EMC1 EMC7 ENTPD5 ERAP1 ERGIC1 ERLIN2 ERMP1 ERP44 EXT2 FAM3A FAR1 FCGRT FKBP10 FUCA2 FUT8 GANAB GBA1 GLA GLB1 GLB1L2 GLMP GNS GPC4 GPX3 GPX8 GUSB HACL2 HAX1 HLA-DPA1 HSD11B1 HYAL2 IMMP2L INSR ITGAV JMJD8 LCTL LGR6 LIPA LIPE LMAN2 LOX LOXL1 LPCAT1 LPIN1 LPL LRIG2 LRIG3 LRP1 LTBP3 MAGT1 MAN2A1 MAN2A2 MAOB MBTPS1 MFGE8 MLEC MRPL37 MTCH2 MYORG NAGA NAXE NCSTN NDUFA1 NDUFA13 NDUFA9 NDUFS2 NHLRC3 NOMO2 NPR3 NUP210 NUP93 NXPH4 OGFOD3 OS9 P2RX5 P3H4 PACC1 PCSK6 PGD PIGB PIGK PIGX PISD PLA2G12A PLOD1 PNPLA2 POFUT1 POFUT2 POGLUT1 POGLUT2 POMT1 PON3 PPT1 PRADC1 PRELP PRXL2A PSMC2 PTGES2 PTK7 RAB18 RHOT1 RPN1 RPN2 SEC11A SELENON SFXN4 SGCB SGSH SIGMAR1 SLC16A1 SLC1A3 SLC25A1 SLC25A11 SLC25A16 SLC25A19 SLC25A35 SLC25A42 SLC27A1 SLC27A4 SLC2A4 SLC39A14 SOD3 SPCS3 SQOR SRPRB SSR4 ST3GAL6 ST6GALNAC4 STIM1 STIM2 STS STT3A STT3B SUCLA2 SUSD1 TCTN3 TECR TFRC TMED2 TMED5 TMED7 TMEM106C TMEM131 TMEM165 TMEM177 TMEM33 TMX3 TMX4 TOR1AIP2 TPST2 TSPAN6 TTC13 TTC17 TWSG1 TXNDC11 TXNDC12 TXNDC15 TXNDC16 UBE2J1 UGGT2 UGT3A2 UGT8 UQCRC2 VAPA VAPB XPO1
